Paper: PMC5780176
Source: Rummagene, which extracts columns of genes from supplementary tables. Genes are given as human symbols even where the study used another organism, and not in the table's order.

Column: mmr-17-01-0952.nxml--Gene_name
Caption: analyzed by the 2−ΔΔCq method (17). Sequences for all RT-qPCR primers are presented in **Table I**  Primer sequences used for reverse transcription-quantitative polymerase chain reaction analysisβ-actinARG1ARG2CD38EGR2FIZZ1FPR2GPR18MGL1MGL2MRC1PGC1βYM1TIPE2
Genes (9): GPR18 CD38 RETNLB ARG2 MRC1 ARG1 EGR2 TIPE2 FPR2
